Paper: PMC3644490 (part 1 of 2)
Source: Rummagene, which extracts columns of genes from supplementary tables. Genes are given as human symbols even where the study used another organism, and not in the table's order.

Column: 1471-2164-14-275-S4.xlsx-Sheet1-Unnamed_7
Caption: = 25 vs. All CAN/IFTA (Banff 1, 2&3; n = 59), class comparisons yielded **4**  Additional file 4CAN Banff 1 vs Banff 2,3  Click here for file
Genes (972): CMIP, HPCAL1, DLAT, ROCK1, CD164, HERC4, UROS, DMGDH, KCNJ15, NIPSNAP1, GK3, KCNK15, PROSER2, CRYL1, HELLS, STK39, SLC1A1, TRIM59, EAF2, THAP9, SNX27, UPB1, SARDH, SLC7A7, GBA3, FIP1L1, BNIP3, ARSB, METTL3, CLASP2, ACAD8, FABP1, ARRDC2, CACNB3, SLC75A1, ATL2, GHITM, TTC39B, CALML4, SLC39A14, ATP6V0D2, CARS2, IGSF3, HP, SFXN1, ATP13A1, DUSP22, NFS1, RCAN3, SLC16A14, CTRB1, SLC13A3, PUS10, PDE8A, SLC25A29, SMTNL2, KDM1B, HPGD, METTL1, ZBTB8A, LRRC49, SLC16A4, IER5L, RETSAT, ST7L, PPIA, LRP2, ABHD3, SLC26A6, HOXB13, UBE2Q1, HTT, ATP6V0A2, LCA5, SLC9C2, HOGA1, EEF2K, AOX1, EPB41L3, INSR, ACADSB, RDH12, SLC37A4, ANK2, ST13, HADH, NIF3L1, NSUN5, MOCS1, SLC25A46, SFN, CPNE1, FBXO2, NDE1, ADSS2, FGFBP3, GPHRA, FZD2, RSPH1, ACTG1, ELF4, KIF16B, RGS3, INPP4B, PCK2, TENT5A, SULT1C4, LIME1, SAMM50, VTN, ASPHD2, PAIP2B, IVD, PRKG1, HTR1D, RDH13, NET1, SEC14L1, SEC16B, MTMR3, ANK3, SLC2A9, RPRD2, KCNK9, HADHA, HHLA1, PPID, LCN8, PHC3, DPYS, KDM4B, SLC5A12, IGF1R, PARPBP, ATP10B, ATG101, TPI1, ETNPPL, WDFY3, STON2, TLN2, CKAP4, PALS1, CYP4F12, HSPB7, SPAG5, OAF, SIGIRR, ECHDC1, CDO1, ALAD, NAT1, MSH3, CYP4F3, GAMT, SLC22A2, HMOX1, SIRAL1, AKR7A3, ELF3, BTC, CCAR2, MPI, ACOT4, SCD, ALDH5A1, TRNAU1AP, STRA6, NDUFS1, SSH1, AGTR1, XPR1, HAUS7, ZNF599, PECR, HSPA9, VRK1, GOSR2, BRPF3, TFB1M, C1orf116, SLC10A3, ZNF587, KPNA1, SYN2, RNF149, FCRLB, INTS10, CYB5R1, CYP17A1, TM7SF3, GK, RAD51AP1, TLK2, LRRC19, AP1S3, PLAAT2, TMF1, HNF4G, DAG1, RITA1, RMDN1, PKM, SLC44A2, RALGAPA2, PCYOX1, GLYAT, CPN2, POU2F3, AQP11, SLC5A9, DHRS3, CYP3A7, MTNAP1, RAB11FIP5, ZFAT, THPO, COQ9, PNKD, MGARP, UGT1A8, ALDH3B1, RIN2, EED, SUGCT, OLR1, CAPN9, TGOLN2, BDH1, DDX10, MAPT, PC, ASB9, SHMT1, PHYH, STATH, PDPR, ANTXR1, BARD1, GALNT16, SIRT5, TMT1A, PCBP2, PDZK1IP1, PHKA1, DHTKD1, ABCC3, ENTPD5, PDK2, TMED4, CDHR2, LAPTM4B, FAH, C1QTNF5, MTFR1, TTC7A, GOLGA1, ADAM23, ACMSD, ZNF20, GPX3, MLF2, SLC51A, GATD3, PYGB, HMGB3, NOP53, PGRMC1, EOMES, FARP1, ASH1L, FGFRL1, STAU1, ACAT1, EPHX2, PRRC2C, LRCH3, FOCAD, TUBAL3, MTTP, RNASEH2B, HSDL2, ZNF564, NR1D1, SLC10A2, PRKCE, PRODH2, FAM111B, GFM1, ECHS1, LIPJ, PVRIG, ACTL10, CCL15, MRAS, IL17RB, DHRS4, FOLR2, CFAP57, ZNF626, TPBG, HDHD3, DENND2D, FMO4, LMAN2, MUC1, SLC39A5, PNPO, CNTN4, DOK4, ACSBG2, BKGD, CDHR5, FLT1, TBC1D7, TUG1, SPECC1L, METTL21A, BCL11A, SLC6A13, SLC16A1, PAPOLG, EXOC7, KMO, TEDC1, CDCA7L, SGK3, VPS41, FOXP2, PCGF2, CHDH, SGPL1, CDC25A, HDAC6, PRPF31, MTCH2, SLC16A2, CCND2, DPP4, OXCT2, ZNF320, KCNJ3, SLC2A5, ZCCHC17, UGT1A9, AP4E1, MCCC1, CYP2C8, HSPA12A, ZBTB25, GAS2, NR1I3, PTEN, SLC7A8, ACLY, CTSD, FAHD1, TMBIM6, PNPLA3, MGST1, TM4SF19, TIMP2, ANK1, PROCA1, XPNPEP2, AK2, PHF20, SFXN2, PITPNA, SLC34A1, MCC, CYP4A11, ARPC5, GPR161, TANGO6, SERF1A, INTS4, DDX54, NOTCH2, SUSD1, ARHGAP4, SGF29, HGD, H2AJ, CCDC186, CTNND1, TMEM165, PABIR1, ACADM, KYNU, TFEC, TNFRSF21, ASS1, SLC16A5, CHST12, TBC1D14, ARHGEF12, CCSAP, MAN1B1, ADGRF5, SYCP2, SPIN2A, XPO7, TINAG, AOPEP, GHR, AP4B1, CERS2, RMND1, ZDHHC14, ITSN1, FUT6, RALGPS2, CSDC2, YJU2B, AHCY, GNPDA1, TMEM67, ARHGAP35, CNTNAP3, NFE2L1, LAMC2, CYP2J2, PAQR3, DPEP1, SLC22A4, RABEP2, CDCP1, PNMA6A, LRRC8D, ERBB3, ETFA, NPL, TRPM3, CYTH2, BACE2, PERP, MFSD12, ACY3, GPD2, TBC1D10B, QPRT, ACOT11, GNL1, PEPD, TSPAN13, ABCC2, PLA2G12B, DARS2, TRPA1, POLDIP2, HSPD1, TRIM15, PLCXD2, SLC39A3, OR2B2, VOPP1, CRYAA, AGPAT3, FMO1, SLC13A2, VPS13C, AZGP1, PDE4D, HADHB, CLCN4, LCLAT1, ADI1, LGALS2, ADH5, GALNT10, TMEM174, DEPDC7, PCGF3, PDZD2, KCNAB2, FAM124A, APOH, MME, KHK, MT3, CHST15, CXADR, SELENBP1, SLC47A1, ZDHHC9, ALPL, BBS1, SENP2, MASP1, PLEKHA5, GPR137, PACC1, MYOM3, SLC14A2, OGG1, ZFYVE21, SLC17A5, PLCXD3, TNIK, MIEF1, NUDC, BANP, JADE2, SLC46A1, PTPRO, BCL2L15, IGF2BP1, ZNF396, PHLDB1, SUCO, SUSD2, MCOLN3, PLXDC1, DAO, E4F1, FSTL3, STMN1, SLC6A17, ARHGAP45, HECW1, CP, CEP85, PRUNE2, BNC2, HS2ST1, CSNK2A1, OSBPL6, TMPRSS3, LRPPRC, SEMA4F, ITIH4, FASTKD5, DSG2, ERBIN, ST7, HERPUD1, FAABTP, TRIOBP, TPCN1, MAF, AFM, MOGS, SURF4, P4HA2, ALMS1, TRIM68, PWWP2B, DNAJC12, SLC5A2, GCLC, UIMC1, ITGB6, NAGS, SMPDL3A, EVL, PKLR, MS4A1, SLC39A10, PRLR, IARS2, TLE1, SLC5A11, GPR155, SDK1, UGT2B7, VWF, SUPT20H, MAOB, AKAP8L, NALCN, CEACAM1, SERPINF2, RAB29, CAT, UGT1A6, IFNAR1, SPTBN1, SMCHD1, UTP25, TMEM135, PSAT1, PLG, KY, CXCL16, DGKQ, SLC35B4, TMED5, RAB27A, MAP7, ADD3, VARS1, GATM, MICA, HERPUD2, ACBD5, HNRNPA3, EXD2, KYAT3, DNAJC16, YIPF6, PDLIM4, DSEL, RAD54L, VPS16, COMMD5, VEGFA, GOLGA2, ELMOD2, ABCC6, DDO, CHD2, KCND1, TRO, ULK4, ADH6, IGF2, RUNX1, LHPP, IGSF11, AK8, MSRA, NANS, ZDHHC1, FCN3, ZBTB7A, SUOX, H2BC5, ZNF333, HSD17B14, STX3, ACSL1, TDP2, PBX2, PEX5, ACSM2A, SEPSECS, TRIM10, MIMS1, ERGIC2, MPP1, TIAM1, ENPEP, F7, PEBP1, ZNF141, KDM6A, CSNK2A2, CD2BP2, MCUR1, ARF6, KRAS, ST3GAL5, STK11IP, CYB5A, ITGA6, CHMP4A, RNF123, PLD1, ZNF548, SLC22A8, TKFC, GRHPR, MCUB, PALD1, ALDH7A1, MXD4, GIMAP1, ALDH6A1, IP6K2, ITGA9, TRMT1, ATP9A, LAMA4, PSG9, LRRFIP1, SETD3, FRMD3, NIT1, USP30, NAALADL2, PGPEP1, MIA2, ZNF398, AGXT, CALM1, SMARCC1, CCZ1B, BPIFB2, GALM, DNMT3L, NID1, EIF2AK4, VIL1, IRX3, BHMT2, TM4SF5, ACOX1, ARL4C, CFL2, SLC28A1, HNF4A, AFMID, NQO2, SLC4A4, DHDH, KAT7, RAB34, HNRNPA0, CELF2, DMPK, SLC7A1, MEX3A, FAM131B, MAL, AKT3, GNA14, NBPF10, SDHC, RAP1GAP2, ACOT7, GMDS, SCN4A, CDK19, SLC23A1, LRCH4, LEMD1, PIP4K2B, NLRP1, GPR137B, GLRX, ATXN3, ZNF132, A1CF, DPF3, UNC5B, TXNDC5, MYO7A, C1QL1, CDS1, TUBB2B, FCMR, RDH5, IL27RA, ZNF318, SLC45A4, PIGN, DLG3, KIAA1217, GPHRB, HMGN1, WDR72, ZRANB1, RBP5, GLI3, INVS, ANGPTL3, PSG6, HNMT, SLMAP, SLC22A11, KRT19, PDSS1, MASTL, RREB1, ALCAM, SUCLA2, BPHL, FUT3, JPT1, KLF5, SLC12A6, CAMKK2, GRB10, HAO2, SSTR4, CUBN, MTDH, MYL6, ARPC1B, XPC, ATP6V1B2, GPD1, KLRB1, PGBD2, HAAO, SH3GL2, PBLD, BBOF1, STARD10, GLS, PAH, MAPK8, LTB4R, PLCE1, RYR3, MCCC2, PLCH1, SLC2A4RG, WDR86, ZNF112, PGGHG, EPAS1, MET, RADX, GLUD1, GIPC2, NEXMIF, LRRC14, RRAD, CIDEB, ALDH1B1, ACAA1, HNRNPDL, RTL6, CEBPZ, BHMT, PSEN1, PCDHB10, RPL5, CEP41, BMP8B, TRIM55, PDP2, DDC, DOCK1, LARP4, ZNF160, ACOX2, MTHFD1, APMAP, LNPEP, CLIC4, ACTR5, CILK1, UGT1A3, RAB28, DMRT2, CFAP157, FKBP8, SLC22A17, ZNF346, HMGB2, GLOD5, FRMD1, PTMA, UGT1A1, PDZD8, MTRR, FBXO42, CCDC198, SEMA4G, RPS2, TXLNG, PPARA, USH1C, C3orf52, SCYL1, PLA2G4B, FRAT2, NECTIN1, ALLC, SLC38A1, PRKAB1, CTH, SLC22A12, SLC25A51, CLP1, ATP2B2, ABHD6, TSLIG2, BLK, RNF144B, ILKAP, EVI5L, PDE3B, MORN4, CHPT1, LRRK1, PIP5K1A, FRAT1, CHTF18, RNASET2, ZNF738, SIDT1, RAD50, FOLH1, ABHD14A, CYP4V2, ECT2, FBXO21, ZNF93, CSNK1E, CDH18, CA2, SLC17A3, APEX1, GEMIN5, P3H4, ANXA9, CIBAR1, INKA2, VPS9D1, LANCL2, DENND1A, AQP1, SEC11A, TERF1, SAMD14, KCNH6, SLC16A10, MATN3, MICU1, CHST11, HOXD9, SETD7, TRAPPC10, CSTF2T, GLE1, HSD3B2, QTMAN, SSX2IP, ACSM3, TBC1D5, CASP6, XPA, C6orf163, STK38, KIAA1191, TMT1B, CLIC6, ACAA2, N4BP2L1, NFE2L2, LETM1, CES3, ACYP1, DAB2, GPHN, S100PBP, SORD, PRSS3, ESPN, AQP7, LRRC17, FARSA, NDC1, UTP4, NOX4, BBS4, PRXL2A, SLC8A1, RIDA, TMEM150A, SCRN1, WNK3, TAF3, KRT15, EPM2A, SGSH, SMARCC2, KLHL13, IPO13, FAM151A, MAN2B1, ADNP2, TBC1D13, DCAF1, ANXA11, PCDHB5, SLC41A1, MTCL2

Column: 1471-2164-14-275-S7.xlsx-Sheet1-Growth_Factor_Signaling_Pathway_biomarker_Candidates_34_78_molecules
Caption: expressed growth factor pathways (HGF, VEGF, EGF, IGF-1, TGF-β and PDGF), 10 of the **7**  Additional file 7Growth Factor Signaling Pathway biomarker Candidates (34/78 molecules)  Click here for file
Genes (346): KITLG, GATA3, SEMA6D, CHRNA3, MARK3, HTATIP2, XCL1, PAH, FBXW7, RRM2B, JAK1, CYP1B1, RRM2, THBD, DISC1, ARPC5, LYZ, EGFR, DCK, IFITM2, PICALM, NTRK2, CDH11, HNRNPDL, BCL2, ABCC3, ANTXR2, TRPS1, TPM3, PTK2, ECT2, CXCL16, EPHA2, EDN1, DTNA, BMI1, IL1R1, MUC5AC, ELAVL1, TUBA1A, HGF, CDX2, IFI16, KRAS, GART, NMBR, SP110, FUT4, SUV39H2, CLDN1, TP63, BIRC3, CD59, APP, CCNA2, CDH2, FERMT2, MCAM, COL4A1, CCT6A, NBN, EIF2AK3, SLC22A1, MTDH, IGK, E2F3, PDCL, ANXA1, MET, DNMT1, SFRP1, MUC1, IKBKB, ALCAM, GRIN2A, BMPR1A, MMP7, MICB, SFN, ITGB5, CYTH1, FANCD2, MYLK, RAB11A, AHI1, ZNF217, SOX2, MICA, PLK4, CX3CR1, TNFRSF1B, PROX1, ALPL, GATA6, YWHAZ, PROS1, KCNN3, MBP, TSNAX, HPS1, RECQL, GRB7, RECK, FSCN1, EIF1AX, CXCL6, KRT17, EIF4E, S100A2, HOXA9, CDH6, PDCD4, STAT1, HSPA4, GSTM4, PPARA, HRH1, VCAM1, TRIM37, SOX9, FHL2, COL4A3, NUMB, TGFBR2, SPON1, ETS1, BMP1, LEPR, TIMP2, NRAS, PAPPA, SELENBP1, IFIT2, CPT2, UPP1, CAV1, ATM, SLC39A6, MMP14, NRP1, SERPINB2, WARS1, CD44, GJA1, RB1, TFAP2A, CASP3, MIB1, NR3C1, UGDH, PLG, HMGN1, MGAT4B, NAMPT, CDKN1B, ADAM9, CD14, MCM4, PTEN, APBA2, CCNB1, SSTR1, THY1, ACAP2, BANP, NNMT, SLC17A4, BCL6, LAMC2, ITGB1, CYP3A7, TCF7L2, SOD2, GRM1, KPNA2, APAF1, ABCC4, MECOM, UBE2D4, TNFSF13B, FOLH1, DCDC2, HOXA2, CXCL1, RSF1, HMGCR, ACAT1, VEGFA, TOP2B, OSM, LTF, CP, ITGB6, C7, NOTCH2, EGF, ACTG1, WFDC2, SNCA, GH1, F11R, CD47, HEYL, TGFB2, MDM2, ANLN, IL15RA, BIRC7, POT1, ENO1, CFH, DEPDC1, AIMP1, CXCR4, CASP7, PPP1R2, DUSP6, LAMA3, CDH13, MAP4, CD69, AURKA, ASPH, RUNX3, GTF2A1, HPS4, PDS5B, EIF2S1, CST3, FANCF, TNFRSF11B, PPM1B, ASAH1, ATF2, IL7, GBP2, ATL1, CASP9, DPYD, RUNX2, UBE2I, ARIH2, IER3, SMAD4, TPM1, MT-ND2, DLGAP1, PDE4D, CSF1R, TFAM, SERPINA3, ERCC4, PINK1, CD86, HFE, SET, CASP6, MTMR6, PITPNA, OGG1, TNFRSF10B, TSN, TLR2, FAS, RET, RAP2A, NFYC, IL18, PYCARD, CASP8, JPT1, ITGAV, PAK2, B4GALT5, TNNT2, RARRES1, TNFSF10, CD163, IL11, ANTXR1, ADAMTS9, PDIA3, CD24, HMGB2, ACTR3, EZH2, CDC73, SPP1, SRD5A1, SSX2IP, FN1, MMP8, CYP3A4, TM2D1, EGLN1, MYL12A, MUTYH, CHUK, CD177, PDLIM1, HIF1A, TGFBR1, ORC5, F2R, PRKCH, HDAC6, ADAM17, GALNT3, PTGS2, CDH3, MLF1, SEC24A, GAD1, GZMB, ITGA2, HAVCR1, HSD17B6, ALOX5, AKT3, XPO1, TMPRSS2, XIAP, VWF, G3BP2, TMPRSS4, XPA, CRIM1, NDE1, ACVRL1, IGF2, AGR2, APC, FOXO3, ARHGDIB, GSK3B, CLDN4, SPON2, PTPRC, LAMC3, PDGFRA, TERF1, HPS3, MCM5, ITGAM, WTAP, NCAM1

Column: 1471-2164-14-275-S5.xlsx-Sheet1-25_integrin_pathway_molecules_identified_as_significantly_differentially_expressed_by_proteomics
Caption: biopsies using shotgun tandem mass spectrometry proteomics [31]. Of the 187 integrin pathway molecules, 2**5**  Additional file 525 integrin pathway molecules identified as significantly differentially expressed by proteomics  Click here for file
Genes (23): CAPN10, CRKL, ITGB1, MYLK3, TLN1, ZYX, TLN2, MYLK2, CAPN1, VASP, ARPC3, ACTR3, ARPC1B, GRB2, PPP1R12A, CAPN2, MAP2K1, ARPC5, ARPC1A, MYLK, ARPC4, CAPN11, ITGA6

Column: 1471-2164-14-275-S3.xlsx-Sheet1-Unnamed_7
Caption: the first comparison of Banff 0 (n = 25) vs. All CAN/IFTA (Banff 1, 2&**3**)  Additional file 3CAN Banff 0 vs. Banff 2,3  Click here for file
Genes (1502): MAP3K8, KRAS, TRIM50, NAP1L4, GSTM4, ATP11C, INTS13, FGG, ADGRA3, C19orf12, VWA3B, ARFGAP3, NUP50, TAOK2, TESC, POLR3A, NAMPT, GRB2, SOCS5, MTMR12, MAP9, ANTXR1, SRSF8, POFUT3, CDH18, ATF1, CDH3, ZNF721, HOXA9, BCL2, DAZAP1, DNAJC21, PHACTR2, SETBP1, TCEA3, SLC15A4, RAP2A, EBNA1BP2, FAM117B, GIMAP7, TIAM2, SPRED1, DSG2, SLC39A10, HMGN4, PLSCR1, ANKS1B, MTARC2, SUCO, SERF1A, SFN, SLC30A10, ITGA2, MTMR2, CRLF3, SRPK2, GBF1, GNPTAB, YIPF2, MED4, RANBP6, ITGA1, LYPD6, SPART, CPNE4, EID1, SLC25A14, BAG4, MAPK9, VAMP4, MINDY3, STT3B, SMCR8, GIMAP2, UFM1, UBE2D2, ST8SIA5, ATP2B1, PCGF5, SGMS2, FGL2, ETNPPL, GABPA, ZNF506, ITGB8, CHM, USP38, TFEC, MAD2L1, NSG1, MRC1, THBS2, VPS37C, KLHL13, TRIM14, TAS2R40, RASA1, TAC1, LZTS1, FNDC3A, MAPK1IP1L, PTP4A2, PDGFC, HAUS3, ZNF610, MANEA, FBXL18, TMBIM1, GNMT, KDM2A, SPIN4, ZNF267, TPM3, KMT2E, MICB, NSDHL, VANGL1, DNASE1, CHUK, SLC6A15, LAMP2, EPHA5, NTRK2, NT5DC1, KITLG, NLRP1, CAV1, RRP1B, CARD10, KLHL23, IGSF10, DCUN1D4, CST3, GTF3C3, ZBTB38, DHRS7, MS4A6A, FAM133A, ARL6IP5, ITGAV, RBM7, TSC1, ADGRF3, SLC25A40, SBF2, NMD3, CUL4A, XCL1, TSNAX, PJA2, SSTR1, PLSCR4, JMY, DCK, APOL3, SF3B6, IL17B, SULF1, LIX1L, FNDC3B, ABRACL, THOC2, ACOT12, ZBTB26, TCAF1, ZNF333, DDX21, SLC35G2, MED13L, MAML3, GOLIM4, ADAMTS1, MCOLN3, URI1, MBNL1, RMP64, TAB3, QKI, YTHDF3, BMI1, CSNK1G3, THSD4, C7orf25, FOXK2, UBE3A, APPL1, NEUROD1, ULK2, CD24, C17orf58, FBXO8, CDKL5, RIMS3, FAR2, GASK1B, FEM1B, ZNF322, CKLF, ZNF189, PAPPA, GNA15, ABCE1, RBFOX1, DIP2B, USP3, RNF212, PARS2, UNC93A, USP12, MLNR, CNEP1R1, TAB2, TAF2, PSMC1, FHL2, IFT80, SGTB, CDX2, C3orf52, SLC26A2, FNBP1L, ADD3, CACNA1H, ZFX, STRN3, MAPDA, TIGD2, PIGK, IGF2, NUDT21, CSTF1, SAP30L, EFEMP1, CCT6A, GALK2, TM9SF3, SIRT4, FARP1, SHQ1, H2BC17, GNAI1, EEF2KMT, RIF1, OSBPL11, TMCC1, STAB1, CNOT8, NSRP1, TNFSF10, GNG2, C1orf56, SREK1IP1, DMXL2, GIMAP8, GLCCI1, IFNGR1, SWAP70, ZCCHC2, IDS, FRMD4B, TAF1, AGTPBP1, CACNA2D4, SLC25A29, LNPK, ROGDI, TMEM252, AVL9, RIOX2, PICALM, WIPF1, SEC23IP, TAX1BP3, NNMT, DPYSL2, BRIX1, CCBE1, ATP11B, KCNQ1, ARF6, ERBIN, SLAMF8, HDAC9, B3GALNT1, XPNPEP1, KHDC1, GLE1, GORAB, TMEM69, CEP57, HDHD5, MORC2, ADGRG6, PPP1CB, DCAF16, SAR1A, CYTH1, MYO1B, NCF2, PCDH15, EPPK1, SEL1L, DERL1, GMFB, YY1, EIF2S3, IL15RA, DYNC1H1, VPS54, ZNF770, PHF3, CRTAM, ROCK1, CERT1, PIAS1, KRT4, BMP2K, CDKL2, EFS, STATH, BCOR, TBK1, F13A1, MTMR6, RALGAPA2, ANKRD18A, SMAD2, GTPBP4, NUDCD1, RBM12B, TLR4, DENND6A, ETV5, CUTC, C5orf24, SBNO1, RNF125, EIF4E3, SLC12A2, BCCIP, SUDS3, FZD1, MEF2A, CHD1, RAB27A, TMEM165, SEC24A, CADM1, HEXIM2, PLCH1, SYT11, ING5, LYZ, RPE, PLA2G4A, ZNF280D, CLDN12, CUL3, PTGER3, PROX1, RXYLT1, USP28, RNF180, DGKI, IER3, NSL1, COL4A1, COMMD2, PLPP2, PRMT3, FAM177A1, ARL4C, TCEAL4, TNNI3K, ETV1, KCNG1, HNRNPC, NBPF11, CAMK2D, EIF3J, OXGR1, UHRF2, RAB31, AMPH, HEYL, NCKAP1, R3HDM1, ARHGEF3, GGA2, MED14, B4GALT5, CDV3, MBNL3, SI, GOLT1B, CXCL16, DOCK4, GATA3, DXO, CTSS, CFHR1, RIT1, GAD1, CHMP4A, FANCD2, SCYL2, RCHY1, ACTN1, AFF4, CEP170, RIPOR2, GATAD2A, DEPP1, APBA2, IFIT2, YIPF4, MORC3, DFFA, GLIPR1, ABI1, IL7R, MAP3K5, VPS13C, NCK1, CCPG1, TWF1, MORN4, PDZRN3, CLYBL, LYPLA1, DENR, CTTNBP2NL, LACC1, TFPI, ACSL3, SF3B3, STS, ITPR3, LASP1, CD2AP, QNG1, CMPK1, KDM6A, PIK3R4, DEXI, MED7, NUP54, VEPH1, MMD, PCNX1, FLI1, HLCS, YAP1, P2RY1, ECPAS, MATN3, ZC3H4, ALDOB, GNA13, UBP1, YME1L1, S100PBP, TNIK, AMMECR1L, SEC23A, TKFC, JHY, HLA-DPB1, KIF2A, AKIRIN2, TGFBR1, ABCF2, FXR1, HS2ST1, NIPSNAP3A, SLCO1A2, NABP1, CLCN4, CEP63, RRM2B, MSR1, PGM2L1, ZEB2, NOP58, OCRL, STK17A, SMOX, ALMS1, TRIM5, CDK8, SEC22B, LRATD1, PPP1R3F, CDKN2C, NEDD1, SRGAP2C, PAG1, GCNT4, RNASEL, PARPBP, DGKH, KPNA2, TINCR, KCTD9, TMEM87B, SOAT1, SET, FGD2, RECQL, SIRPA, PINK1, PGGT1B, FIBIN, DISC1, CACNB3, HAPSTR1, SERPINB9, ZCCHC7, SOD2, PKN2, RRM2, GBP2, DSE, BUB3, VAPA, TMEM50B, TSLIG3B, PGGHG, TGM2, ZXDB, MYOF, TTPAL, ADTRP, MESD, FAS, TAC4, SEMA6D, TCTN2, TAX1BP1, RNF103, C6, CARNMT1, MED13, NBN, HOMER2, RGS4, TAFA5, RFK, PALD1, DNAJC8, OPN3, MARK4, RB1, AK7, RGS18, BAZ1A, LCP2, VCAM1, NBEA, ANP32A, SERBP1, SNX16, TTLL11, HECTD3, EPS15L1, CABP1, PTEN, MORF4L1, MAP4K3, ALG13, CDH2, MACROH2A1, TES, SNAP23, C16orf54, GKAP1, HMGCS1, RAB8B, ELF4, MMP25, TMTC3, CDH6, PABIR2, MYO1E, FMR1, DNMT1, PAQR3, PTGER4, KIF27, IKBIP, HCLS1, MERTK, JMJD6, PIK3AP1, RAP2C, IRAK1BP1, DKK3, TBC1D5, TRPA1, CEP76, UTP14C, NLK, CANX, CYP3A4, MTPAP, CLEC7A, C16orf46, FAIM, NIPAL3, KCTD3, BRD10, GNAQ, TRPM7, AK2, ACSS1, LRRC40, RORC, ZNF496, SLC25A13, TMEM33, STK39, CCDC47, AKAP7, PPA1, PBRM1, ARAP2, SLC16A5, MCUB, IQCH, BLOC1S5, KPNA6, KIAA0232, PLEKHA3, OSBPL10, ACAP2, VAMP2, VCAN, GTF2A1, DNAJB9, PPHLN1, ADAM9, PAK2, CPEB2, AKAP1, NHS, COPB1, KLHL20, SP110, DYRK1A, PAK3, PEX13, ATP2B2, HECA, PON3, ZNF200, RC3H2, BAZ1B, MRPL38, ARFIP1, IL13RA1, SLC22A13, LRCH1, GLIS3, RNASE6, AEBP2, MYBPH, SDE2, CNNM3, ADO, CNPY3, HSPB8, ZFAND5, RB1CC1, EIF4E, PXDN, APC, ATXN1, ORC6, ACVRL1, MICA, ERAP2, HGF, CASK, NPAT, SACM1L, RNF4, NMBR, LDLRAD4, ELOC, SUMO1, WRN, DR1, GLS, N4BP2L1, ZNF281, ATXN3, SLC25A24, CNTLN, BIRC6, MIGA1, ITGB6, ZNF687, PDLIM1, ITGAM, IL7, LMLN, KHDRBS1, KCNIP3, SH3BGRL, UBA3, ZNF441, FEN1, SAP30, GK, CASP1, SLC30A7, IGF2BP1, SIAH1, GEMIN8, CYP1B1, CXCR4, DEFB129, INTS2, SLC2A12, TCF7L2, IL10RA, USP32, ZBTB41, CLDN1, ARL6IP6, MARK3, VCPIP1, GSPT1, AGFG1, RSPH1, RHPN2, HMGB1, COG6, EVA1C, ZNF280C, ALG2, LARP7, ISG20L2, ACSL4, ACTR6, THY1, DSC2, SIRT1, ZNF813, TASP1, ZCCHC8, PIP4K2A, SCLY, PDPK1, EIF1AX, SULT1C4, CAPZA2, KCTD10, TXLNG, IBTK, PRPF40A, ZFYVE28, LBR, PPP2R5E, GOT1, OXCT1, RAI2, TSPAN13, MTHFD1L, STAMBP, RAB3IP, CBFB, DCAF12L1, ZBTB44, RAD51AP1, RPRD1A, E2F3, ZNF146, WWP1, UBR4, FBLIM1, LEPR, EXT1, F2RL1, CNOT6, SKIC3, ZNF25, HDAC4, TRIM37, ATG13, TNPO1, MIB1, PGPEP1, LUC7L2, CTDSPL, LARS1, ZMYM2, CD59, MROH7, NDE1, RCN1, VEZT, RFFL, SRGN, CCNT2, TTC39B, POGLUT3, LYSMD1, TRIB1, TMEM144, SOCS4, UNC119B, ITGB1, PLK4, TRIM13, PDIK1L, SP3, ARHGAP1, FARSB, NAA30, TMEM47, PIGW, QTGAL, DMWD, RTN1, POGLUT1, FAM13B, CDK17, BIRC3, DROSHA, PRP4K, ANKRD13D, SNX10, CALD1, PRELID3B, PRIMA1, CSNK2A1, SNRPN, PRKAR1A, POLR2B, TIMM21, SPTSSA, SLC35E1, POLI, FLRT1, WFDC2, PPP3CA, THAP5, RGS9BP, SHTN1, BMP8B, OSTM1, BPNT2, RASA2, OXR1, ZC3HAV1L, YWHAQ, SMAP2, HIP1, ARK2N, TM4SF18, UTP25, SFR1, SEZ6, AMIGO2, RSL1D1, GLYATL2, PCDHB7, HADHA, MPZL3, ASH1L, EXOC8, BLOC1S6, TENT4B, PAPLN, PTP4A1, ETNK1, SIDT2, DNAJC10, SNX12, TMEM64, FGD4, RPIA, NUP153, TENT2, ZNF529, HNRNPD, GIMAP1, TWSG1, SAMD9, KIF11, MS4A7, SYNPO2, ROBO2, SGPL1, TBC1D10B, HPS3, DPYD, HNRNPA3, SYNCRIP, IL17RD, MYBL1, SNRPA1, ARMCX3, WDR3, VPS4B, ALOX5, C1orf21, FRMD8, LIMD1, BIRC2, REEP3, PTBP3, ITGB5, SLC30A8, CACUL1, TANK, RALGAPB, KLHL2, NDC1, CLEC4A, ZGPAT, ZCCHC10, TMED4, B3GNT7, ITGA6, CAPZA1, NAP1L1, CASP6, OBI1, ANO8, IER5, TFAP2A, ANKRA2, GALNT1, GCGR, EGFR, RAB11A, DEGS1, ZNF564, ZNF689, DHX29, GSTA2, DEFB127, TMEM123, RUNX1, NR3C1, GRM1, SPATA6L, GIMAP5, ZNF468, KIRREL1, SLC35D3, RAPH1, ELK3, PIK3C2A, ZFR, ELMO2, CHERP, SYNJ2, ZNF585A, STK35, SEMA6A, CREB5, CROT, AASDHPPT, CHSY1, CBFA2T2, PIGX, ATAT1, KIAA1143, ARMC7, EGFL6, ZNF33A, RIN2, PPP4R2, UBE2K, NRP1, CDC5L, TSPAN12, DDX27, SRD5A1, SH3RF1, SLC35D4, GRK5, JPT1, VEGFA, FUBP3, ATPAF1, NUFIP2, TERF1, PPM1A, C5orf15, CSNK1A1, AHR, UGT2B7, PLOD2, TLR2, TRA2B, BTF3, NFKBIZ, IL27RA, MDFIC, UBR1, RNF38, ENPP4, ZNF292, RAP2B, RAF1, RCBTB2, GSN, CDK16, FHIP2A, FOXJ3, HLA-DRB1, SNX3, PITPNM2, ZPLD1, FGF11, TMEM170A, DHX15, HOXA2, SKAP2, SCIN, RAB10, SOX13, UBR3, NMT2, YIPF5, CCDC82, IPO5, CRYBB3, GART, ADORA2A, ACBD3, RANBP9, UQCR11, BMP2, SLC71A2, PHC3, RSF1, NADK, STUM, MNDA, RNF11, CAST, PSMB9, STK17B, CDC73, PRRC2C, SRP54, PDLIM5, FKBP1B, LYN, AMZ2, BTF3L4, MMRN2, ZNF644, TXNRD1, SIRT3, PELO, LIMS1, RBMS1, RHOT1, FMNL2, DZIP1, ADH1B, ATL1, SLC25A27, COMMD10, CRLF1, TFPI2, SSR1, CPO, GRIA1, PDCL, PTPRE, PHF20, CSF2RB, NAPG, ARMC1, DIAPH1, ATP11A, BTBD3, STXBP3, CAMK2B, UFL1, TLDC2, HMGB3, BICRAL, CMTM6, TUBA1A, HIF1A, TM2D1, DOCK2, ARIH2, ARRDC3, NUP160, C1S, DEPTOR, LAMC3, C3orf38, SRSF10, RELL1, GARNL3, TAGAP, SEC23B, CLIP4, PAPPA2, TNFRSF11B, TLE1, CCDC43, RPA1, HNRNPH2, PDE8B, SEMA4C, ZNF117, TMEM200A, NADK2, ATP6V1C2, PHF6, WAC, DBR1, NUP58, ACSL5, PGM2, ARSJ, PLCXD2, KCTD1, ZNF148, TMED7, ETV6, SSBP3, SLC25A43, XIAP, ATF2, NR2F1, TRAM1, TRIM24, ACTL6A, HDGFL3, RNF138, RASSF5, STARD13, TSN, IL20RA, RAD23B, COL8A1, TRAF5, CNPPD1, KDSR, GPR37, CYP2U1, AGPS, TOP2B, CISD2, FKRP, RPS2, PDS5A, TOR1AIP2, MS4A4A, USO1, WDR1, RET, IFIH1, FAM86B1, FNTA, FRAT1, CSTL1, TRPC7, KRABD5, SIKE1, CALHM6, MTM1, SLC25A51, METTL21A, ARPC1B, HIPK1, CYBRD1, SORBS2, CD47, GBP1, EPC2, ASAP1, RNF182, SUB1, ETS1, CMIP, UBE2D1, VPS41, GIMAP6, PTPRC, PCYT1B, MPZL2, SLC35A2, PNMA2, EIF3A, CHMP1B, BLTP3A, ASPH, G3BP2, RAPGEF5, ESF1, NSMAF, ESRP2, S100A2, COL13A1, RHBDF2, SNX24, GTF2H1, KLF5, DDX23, LIG3, IKZF1, SEC63, RPS24, PLCL1, CALCOCO1, ENDOD1, SNX18, CRIM1, KIAA1755, TMEM143, TMX1, ZNF354C, GFM1, ITFG1, NAA16, MRPS5, NR2F2, RP2, CDC42SE2, MAX, RAD17, BCL10, THRB, LRP11, COL4A4, ANKRD44, CCDC50, MAP6D1, RHOU, SMNDC1, CSGALNACT2, LRRFIP1, CDKN1B, SLMAP, PCMTD1, ZCWPW1, PAIP1, ABCA1, GALNT3, CXADR, KCTD12, PDE4B, CHORDC1, CD44, PAK5, STAM, RNF32, LCMT2, HAUS6, IRF8, CD74, C1orf216, OTUD6B, TRERF1, KRIT1, DIMT1, HS3ST1, ZNF532, CD86, LCORL, TEX36, PTPMT1, EDNRB, ACTR3, TRPS1, MYO5A, ASCC3, DSCAML1, SLC4A1, IGSF6, MET, ATP2C1, ECT2, IDE, ZNF217, PNMA1, FBXO22, CYP3A7, GUCA1C, PTBP2, TPM1, RBAK, IFI16, DARS2, CYRIB, MYSM1, LGR4, DCDC2, LEF1, KCTD20, ELF3, PREX1, PTPN21, EXOC6, MICU3, PROS1, CIAPIN1, IZUMO4, ZNF43, ABLIM2, DUSP6, NFKBIE, MTF1, CTBP2, TAP2, PARVA, ERGIC2, UTP14A, WDR44, EFCC1, SHOC1, ANP32E, WBP11, ANXA1, PLEKHA8, GPR34, CAMK2G, ULK4, SLC1A6, TNRC6B, PPIP5K2, ICMT, DCPH1, CD177, ELP3, FAM135A, P2RY14, BBS7, MICAL2, EVI2B, CFAP97, BLZF1, MSI2, PPP1R21, CACNB4, ARHGAP5, PRKAA1, BCAP29, XRN1, RRP15, TRIM34, FBXW7, C3AR1, HRH1, MUC1, LNPEP, MEST, SEH1L, RPS6KA3, PCNX4, IL1R1, LRP6, SOCS6, SMAD1, ANKRD13C, CBL, CDC27, SLC6A16, GNB4, SENP7, PLEKHA1, CAMSAP2, NPNT, ARHGAP45, RAB23, GYS2, RSRP1, TVP23B, GALNT7, MYLK, RAB4A, TLE4, BROX, OSBPL8, PAM, MEX3C, GATA6, OR5K1, CYP7B1, FREM1, SLC10A7, SPAST, SPRY1, CTNND1, ANKRD50, CYP2C9, THUMPD1, AP3M1, DIPK2A, CCDC91, HNRNPLL, CDK12, FBXO3, PLEKHG1, NIPBL, ARID4B, WTAP, UBE2Q2, FGF13, ZC2HC1A, CEL, DEK, ST6GALNAC5, CD69, PM20D2, ALLC, MOB1A, HNRNPR, STAT1, COMMD6, TPSAB1, ARF4, KCNN3, UBQLN2, GCA, MCCC1, PPAT, PTPN11, C21orf91, ZNF623, WWC2, SLC35B3, TBC1D1, UBE2F, FAM168A, ADAP2, TRIM59, SNX21, ANLN, TJP2, CBLL1, ATP13A3, IRAK2, FBXO28, PDZD8, DCAF12, CEP20, GLUL, RAP1A, RASSF3, CFHR5, IPO7, ZNG1A, BAIAP2, PAN3, ZNF654, CCNA2, DPM1, ZIK1, SMC1A, RGS7, TMPRSS2, KLHL28, PPM1B, SMCHD1, CENPQ, CA8, LAMC2, TLR7, USP46, HMGCR, TMOD3, ATAD1, FOXN2, SPICE1, PLK2, TMEM71, SDCBP, DHFR2, LPAR5, CDC40, RGS5, DTX3L, GOLM2, TK2, BBS10, CEP350, WDR82, C1QTNF7, TAF1D, PPP1R2, LPCAT2, DDX19A, TICAM2, GOLM1, NUB1, SMARCA5, PDCD4, SGMS1
